Paper: PMC6491571
Source: Rummagene, which extracts columns of genes from supplementary tables. Genes are given as human symbols even where the study used another organism, and not in the table's order.

Column: Table_1.docx-4-predicted_target
Caption: Shanghai Sangon Corporation. Primers for genotyping SNPs of the miR-34a gene are listed in **Supplementary Table 1**  Click here for additional data file
Genes (5): ADGRF3, CNTNAP3, KLF2, MTHFR, PCDHB5
